Paper: PMC11811350
Source: Rummagene, which extracts columns of genes from supplementary tables. Genes are given as human symbols even where the study used another organism, and not in the table's order.

Column: 12672_2025_Article_1924.nxml-Table_2-Gene
Genes (8): DNAJC24, DPH6, ATP6V0B, DPH1, DPH7, EEF2, GFM1, DPH5
